Source: Rummagene, which extracts columns of genes from supplementary tables. Genes are given as human symbols even where the study used another organism, and not in the table's order.

Genes (63): DDX6, USP45, TLL2, HPCA, TDP1, MACIR, EGF, NEDD4, CCSER2, KPNA1, ZFR, DIRAS1, CLTC, ST8SIA5, SIM2, SLC10A7, ZPBP2, YBX3, AIRIM, CLDN16, SOAT1, ZCCHC3, DNAJC19, CNTN4, DPM1, SHE, SPIN1, MN1, TDRP, ZFP30, PMEPA1, ZBTB11, SHOC2, TBX19, RGPD6, FOXO3, PALM2AKAP2, MAP2, ETF1, SAMTOR, LONP1, H2AJ, PELI2, INHBA, SLCO4A1, USP6NL, AP3B1, KIF24, ARL8B, BNIP3L, ERBB3, PDSS2, DEUP1, CFL2, DGAT2, EPB41L3, RRM2B, MARK1, HDGF, NPTN, ZNF580, MDGA2, GDAP1
Column: 1471-2164-13-459-S11.docx-0-Protein_name_human
Caption: sites. All targets without consideration of conservation of the target sites are given in **Additional file 11**  Additional file 11Targets predicted with TargetScan for mir-d5 and mir-d11 for which the set of conserved target sites gave few results. The targets are predicted for 3’ UTRs from cow since the pig ones are not in the dataset for TargetScan (see Methods for details)  Click here for file

Paper: PMC3465251
